Gene lists read by software from the paper's tables and supplementary files (Rummagene). Names were converted to human gene symbols, whatever the organism studied; row order is not kept.

Genes (8): GRB2 H1-4 LRPAP1 MX2 PARP1 PML TOP2B UGT1A6
Column: ao0c00886.nxml--gene_symbol
Caption: packaging, virus carcinogenesis, apoptosis, hippo signaling pathway, and JAK–STAT signaling pathway. As shown in **Table 1**  Analysis and Comparison of Quantitative Results of Nine Candidate Proteins TMT and PRMGRB2LRPAP1UGT1A6PARP1TOP2BHIST1H1EPMLMX2

Paper: PMC7482077
